Gene lists read by software from the paper's tables and supplementary files (Rummagene). Names were converted to human gene symbols, whatever the organism studied; row order is not kept.

Genes (38): ACOXL, ADAD1, AFF3, ATXN2, BACH2, BAD, C1QTNF6, CAMSAP2, CCR7, CD69, CLEC16A, CLN3, COBL, CTLA4, CTNNB1, CTRB1, DLK1, EFR3B, ERBB3, GSDMB, IKZF1, IKZF4, IL10, IL2RA, NAA25, PRKCQ, PRKD2, PTPN2, RAB5B, RAD51B, RASGRP1, RNLS, SH2B3, SOCS1, TAGAP, TNFAIP3, TYK2, ZFP36L1
Column: fendo-08-00276.nxml--Marker
Caption: The autoimmune destruction of insulin-producing pancreatic β cells in T**1**  Genetic variants associated with type 1 diabetes and other common autoimmune diseasesPTPN22NIntron3′ region—intergenicIFIH1Y5′ region—intergenicCCR5 andCCRL2LINC01179Intergenic—H3K27Ac richIL7RCENPWIntergenicExonSKAP2GLIS3NRP15′ of RMB17 and 3′ of IL2RAINSITGB7GPR183LINC015505′ region—intergenic—H3K27Ac richCTSHIL27MAPTCD226FUT2SIRPGUBASH3AHORMAD2GAB3

Genes (21): CCR5, CCRL2, CD226, CENPW, CTSH, FUT2, GAB3, GLIS3, GPR183, HORMAD2, IFIH1, IL27, IL7R, INS, ITGB7, MAPT, NRP1, PTPN22, SIRPG, SKAP2, UBASH3A
Column: fendo-08-00276.nxml--Gene

Genes (58): ACOXL, ADAD1, AFF3, ATXN2, BACH2, BAD, C1QTNF6, CAMSAP2, CCR7, CCRL2, CD226, CD69, CENPW, CLEC16A, CLN3, COBL, CTLA4, CTNNB1, CTRB1, CTSH, DLK1, EFR3B, ERBB3, FUT2, GAB3, GLIS3, GPR183, GSDMB, HORMAD2, IFIH1, IKZF1, IKZF4, IL10, IL27, IL2RA, IL7R, INS, ITGB7, MAPT, NAA25, NRP1, PRKCQ, PRKD2, PTPN2, RAB5B, RAD51B, RASGRP1, RBM17, RNLS, SH2B3, SIRPG, SKAP2, SOCS1, TAGAP, TNFAIP3, TYK2, UBASH3A, ZFP36L1
Column: data_sheet_1.xlsx-Input_Gene_set-PTPN22
Caption: Click here for additional data file

Genes (30): BAD, CCR5, CCR7, CCRL2, CD226, CLN3, CTLA4, CTNNB1, ERBB3, GPR183, IFIH1, IL2RA, IL7R, INS, ITGB7, MAPT, NRP1, PRKCQ, PRKD2, PTPN2, PTPN22, RASGRP1, SH2B3, SIRPG, SKAP2, SOCS1, TAGAP, TNFAIP3, TYK2, ZFP36L1
Column: data_sheet_1.xlsx-Signal_Transduction_Genes-Mapped_IDs
Caption: Click here for additional data file

Genes (26): BAD, CCR7, CD226, CTLA4, CTNNB1, CTSH, GPR183, IFIH1, IL10, IL27, IL2RA, IL7R, INS, ITGB7, PRKCQ, PRKD2, PTPN2, PTPN22, RASGRP1, SIRPG, SKAP2, SOCS1, TNFAIP3, TYK2, UBASH3A, ZFP36L1
Column: data_sheet_1.xlsx-Immune_System_Process_Genes-Mapped_IDs
Caption: Click here for additional data file

Paper: PMC5651267
